Gene lists read by software from the paper's tables and supplementary files (Rummagene). Names were converted to human gene symbols, whatever the organism studied; row order is not kept.

Genes (1279): AAMDC AASS ABAT ABCA1 ABCA12 ABCA13 ABCA2 ABCA5 ABCC1 ABCC10 ABCG1 ABI1 ABTB3 ACAD10 ACADSB ACBD4 ACCS ACKR3 ACOT11 ACOT13 ACP3 ACSL3 ACSL5 ACSS2 ACTN4 ADA ADAM23 ADAP1 ADD3 ADGRL1 ADGRV1 ADNP ADSS1 AGA AGFG1 AGL AGO4 AGPAT3 AGPAT4 AGPS AGTPBP1 AHNAK2 AIF1L AIG1 AIMP1 AK9 AKAP10 AKAP13 AKAP6 AKR1B10 AKR1C1 AKR1C2 AKR1C3 AKT2 ALCAM ALDH1A1 ALDH2 ALDH3A1 ALDH3B2 ALDH6A1 ALPK1 ALS2CL AMD1 AMY2B ANGPT1 ANK3 ANKMY2 ANKRA2 ANKRD29 ANTXR1 ANXA4 AOPEP APOBEC3G APOL1 APOL3 APOL6 APPBP2 APPL1 AQP3 ARFGAP3 ARHGAP32 ARHGAP5 ARHGEF12 ARHGEF17 ARHGEF9 ARID2 ARID5B ARL11 ARL6IP6 ARNT ARRDC3 ASAP1 ASB1 ASB3 ASB9 ASNS ASS1 ATF2 ATF6 ATF7IP2 ATG12 ATG5 ATL2 ATOSB ATP10D ATP11B ATP13A2 ATP1B3 ATP2A2 ATP2B4 ATP6V1E2 ATP7A ATP8B1 ATP8B2 ATRX ATXN1 ATXN3 ATXN7L1 AZI2 AZIN2 B3GALT4 B3GNT5 B4GALT5 BANK1 BAZ2B BBOX1 BBS2 BBX BCAR1 BCHE BCL11A BCL11B BCL6 BDH1 BEX2 BHLHE40 BIRC2 BKGD BLNK BMPR2 BNIP3L BPTF BRAF BRD10 BRWD1 BTBD3 BTBD8 BTC BTG1 BTN3A1 BTN3A2 BTN3A3 C12orf57 C14orf132 C1GALT1 C1R C1RL C1S C5orf15 C6orf89 C9orf85 CA2 CA9 CACNA2D1 CALCOCO2 CALD1 CAMK2D CAND1 CAPNS2 CAPZA2 CARF CASK CASP1 CASP4 CAST CATSPER2 CBFA2T2 CBR4 CBX7 CCDC167 CCDC28A CCDC50 CCDC80 CCDC90B CCL5 CCND2 CCNG2 CCNJ CCNT2 CCPG1 CD14 CD47 CD59 CDC25C CDC42EP3 CDH8 CDK17 CDK19 CDKN2B CDS2 CDYL CEL CEMIP CEP44 CEPT1 CERKL CERS3 CERS5 CFB CFH CFHR1 CFHR4 CFLAR CH25H CHCHD5 CHD1L CHD2 CHD6 CHMP1B CILK1 CLCA2 CLCA4 CLCC1 CLDN8 CLDND1 CLEC2B CLIC4 CLINT1 CLIP1 CLIP4 CLTC CMKLR2 CNOT6L CNOT8 COBLL1 COL18A1 COL1A1 COL21A1 COL4A5 COL5A2 COXFA4L3 CP CPA6 CPE CPM CPNE8 CPSF6 CRAT CREBZF CRELD1 CRIPT CRX CRYBG2 CRYL1 CSAD CSH2 CSNK1A1 CST3 CSTA CSTF3 CTBS CTH CTHRC1 CTNND1 CTPS2 CTSB CTSO CTSS CUL5 CUX1 CXCL1 CXCL14 CXCL6 CXCL8 CYB5R2 CYBRD1 CYLD CYP1B1 CYP26A1 CYP2D6 CYP2U1 CYP39A1 CYP4F3 CYRIA DBP DCAF5 DCAF6 DCAF7 DDIT4 DECR1 DENND11 DENND4A DERA DHRS3 DIAPH2 DISP1 DKK3 DLG1 DLG2 DLGAP1 DLX5 DMAC2L DMXL1 DNAAF9 DNAJC4 DNASE1 DOCK1 DOK4 DORIP1 DR1 DSC2 DSC3 DTD2 DTX3L DUOX2 DUSP10 DYNC1I1 DYNC1I2 DYNC2LI1 DYRK2 DZIP3 ECHDC1 ECM2 EDAR EDIL3 EEF2K EFEMP2 EFHC2 EFNA1 EGLN3 EGR1 EGR2 EHBP1L1 EHF EHHADH EIF2AK3 EIF4E3 EIF4G3 ELF3 ELL ELL2 EMB EMP2 ENAH ENTPD3 EPB41L2 EPHA3 EPHA4 EPHX1 EPHX2 EPPK1 ERAP1 ERAP2 ERBB3 ERCC1 ERO1B ESYT2 ETAA1 ETFA ETFDH ETNK1 ETV6 EXD2 EXOC6 EXOC6B EXT1 F11R FAABTP FABP4 FABP5 FADS1 FAM135A FAM168A FAM171B FAM174A FAM3C FAM43A FAM8A1 FANCL FAR2 FBXL20 FBXL4 FBXO16 FBXO32 FBXO38 FBXO4 FBXO6 FBXO8 FBXO9 FCGRT FGF2 FGFR1OP2 FIG4 FKBP14 FLRT3 FN1 FNBP1 FNDC3B FNTB FOXN3 FOXO1 FOXP1 FPGT FRYL FSTL3 FUBP1 FUBP3 FUT2 FXYD3 FYB1 FZD10 FZD7 GABARAPL1 GABBR1 GABPB2 GABRP GAREM1 GATAD1 GATAD2B GATB GBP1 GBP2 GBP3 GBP4 GBP6 GCA GCNT1 GCNT2 GEM GGA2 GGPS1 GIMAP2 GLDN GLG1 GLRX GLT8D2 GLTP GLUD1 GLUL GM2A GNA12 GNAQ GNB5 GNG4 GNPDA2 GNPTG GOLGA1 GPALPP1 GPBP1L1 GPC4 GPD2 GPNMB GPR137B GPR61 GPX2 GRHL1 GRHL2 GRIP1 GSDMB GSE1 GSK3B GSPT1 GSTA4 GSTK1 GSTM3 GTF3C3 H2AJ H2BC5 H6PD HACE1 HAS2 HBP1 HDAC8 HECA HEG1 HERPUD1 HES1 HEY1 HFE HHAT HLA-F HNRNPH2 HOMER2 HOXA3 HOXB3 HPGD HPS3 HS2ST1 HSD17B3 HSD17B6 HSPA5 HSPG2 HTATIP2 ID2 IDH1 IDNK IDS IFI35 IFI44 IFI44L IFIH1 IFITM1 IFNGR1 IFT38 IFT74 IFT81 IGF1R IGFBP7 IGSF3 IL11RA IL15 IL17RD IL18BP IL1R1 IL1RAP ILDR1 IMPACT ING4 INPP1 INSIG1 INSR IQGAP2 IRF2BP2 IRF6 ISYNA1 ITFG1 ITGA4 ITGA5 ITGAV ITGB6 ITGB8 ITM2C ITPR2 ITPR3 JAG1 JAK3 JARID2 JDP2 JMJD1C JMY KAT2B KCNB2 KCNJ15 KCNMB3 KCNMB4 KCTD7 KDELR3 KDM4C KDM5B KDM6A KDM6B KIAA0513 KIAA0930 KIAA1217 KIF26A KIZ KLF12 KLF3 KLF9 KLHL2 KLHL24 KLHL27 KLHL3 KLHL36 KLHL7 KLK10 KLK11 KLK6 KLK7 KLK8 KLRK1 KMT2C KMT2E KMT5B KPNA5 KRT1 KRT13 KSR1 LAMB2 LAMP3 LANCL1 LARGE2 LEMD1 LEPR LETMD1 LGALS9 LGMN LIMK1 LIN7B LIPG LMBR1 LNX1 LOX LOXL2 LOXL4 LPAR5 LPAR6 LRCH3 LRG1 LRIG3 LRP1 LRP12 LRRC8B LRRC8C LRRC8D LRRFIP2 LTBP1 LUC7L2 LURAP1L LY6D LYPLAL1 MACROH2A1 MAFB MAGED1 MAGEE1 MAGI1 MAML2 MAN1A1 MAOA MAP2 MAP2K5 MAP2K6 MAP3K2 MAP3K4 MAP3K8 MAPK8 MARCHF2 MARF1 MARK1 MBD5 MBNL1 MBNL2 MBOAT2 MBTD1 MCOLN3 MED13L MED14 MEF2A MEF2D MEGF9 MFAP3L MFF MFGE8 MIA2 MIB1 MID1 MIMS2 MKLN1 MLF1 MLLT3 MLLT6 MMAB MMP10 MMP12 MMP13 MMP14 MMP2 MMP28 MMP7 MNT MORF4L2 MOSPD2 MPP2 MPP7 MPPED2 MPZL2 MR1 MRC2 MRPS16 MRPS30 MSI2 MSL3 MSMO1 MSRB2 MTHFD1 MTRF1 MTUS1 MUC1 MX1 MX2 MXI1 MYH7B MYO1B MYO1F MYO5B MYO6 MYO9A MYORG MYT1 MZF1 N4BP2L1 N4BP2L2 NAB1 NAGA NAV1 NCOA3 NDE1 NDFIP2 NDRG1 NEBL NECTIN3 NEDD9 NEIL1 NELFA NELL2 NEO1 NF1 NFIA NFIB NHERF1 NINJ2 NIPAL3 NKTR NLK NLRP1 NMRK1 NOL3 NOTCH3 NPC1 NPHP3 NPL NR4A2 NRDC NREP NRP2 NSD1 NSFL1C NTF4 NTN4 NTRK2 NTS NUDT12 NUDT13 NUDT6 NUDT7 NUMA1 NUMB OAS1 OAS2 OFD1 OGA OLA1 OLFM4 OMA1 OPTN ORMDL1 OSBPL9 OSGEPL1 OTUB2 P2RX4 P2RY6 PAK1 PALMD PAM PAN2 PAN3 PAPLN PAPOLA PAPOLG PAPPA PAPSS2 PAQR6 PARD6B PARD6G PARP14 PARP8 PBX1 PBXIP1 PCCA PCDHB14 PCGF3 PCK2 PCNX1 PCOLCE2 PCSK9 PDCD4 PDCD5 PDCD6IP PDE5A PDZK1IP1 PECR PELI1 PELI2 PEX1 PGAP1 PGK1 PGM2L1 PHF10 PHF11 PHF20L1 PHF21A PHF3 PHKA1 PHKB PI3 PIAS1 PIAS2 PIGB PIGN PIK3C2A PIK3CA PIK3CD PINK1 PITPNB PJA2 PLA2G6 PLAAT4 PLAT PLCG2 PLD1 PLEKHA1 PLEKHB1 PLEKHH2 PLOD2 PLPP1 PLPPR2 PLSCR1 PLXDC1 PLXNB1 PNISR PNRC1 PODXL POF1B POGZ POLD4 POLK PPA2 PPARA PPFIA3 PPFIBP1 PPIC PPIL2 PPM1A PPM1B PPP1CB PPP2R3A PPP2R5C PPP6R3 PRAF2 PRKACA PRKCH PRKX PROM2 PROS1 PRRG1 PRRG4 PRRX1 PRSS12 PRSS8 PRXL2A PSD3 PSEN1 PSIP1 PSMB9 PSMD14 PTGR2 PTGS1 PTK2 PTK6 PTPN13 PTPRA PTPRB PUM2 PXK PYROXD2 RAB11A RAB15 RAB26 RAB27B RAB2A RAB40B RAB40C RAB4B RAB6A RAB7B RABAC1 RABEP1 RABL3 RAD23B RAD51B RAF1 RAI1 RALGPS1 RANBP9 RAPGEF4 RASA4 RASSF4 RB1CC1 RBL2 RBM4B RCAN1 RCBTB2 RDH10 RDM1 REC8 RECK REPS1 RETREG2 RFTN1 RFX3 RGS3 RHBDL2 RHOV RICTOR RIMS3 RIT1 RLIM RMDN1 RNASE4 RNF128 RNF135 RNF144B RNF19A RNF213 RNPC3 RP2 RPL17 RPS6KA5 RPS7 RSF1 RTCA RTP4 RUFY3 S100A12 S100A7 S100A8 S100A9 SALL4 SAMD8 SAMD9 SAMD9L SAMHD1 SAT1 SBF2 SC5D SCAF4 SCAMP1 SCAPER SCARA3 SCARB2 SCD SCD5 SCFD1 SCGB1A1 SCNN1A SCPEP1 SCRN2 SCUBE3 SCYL2 SDHAF4 SEC24B SEC24D SEC31A SEMA3A SEMA3F SEMA6B SEMA6D SENP6 SENP7 SENP8 SEPSECS SERAC1 SERF2 SERPINB1 SERPINB13 SERPINB3 SERPINB4 SERPINF1 SERPINI1 SERTAD4 SESN2 SESN3 SESTD1 SETDB1 SFT2D1 SGK1 SH3BGRL SH3D19 SH3YL1 SHANK2 SHKBP1 SIAE SIAH1 SIDT2 SIK2 SIPA1L1 SKIC8 SLA SLAIN2 SLC15A2 SLC1A3 SLC1A4 SLC22A23 SLC25A21 SLC25A27 SLC25A29 SLC25A40 SLC25A51 SLC27A1 SLC2A12 SLC2A13 SLC35A3 SLC35B3 SLC35D2 SLC35G1 SLC35G2 SLC39A10 SLC39A2 SLC4A7 SLC66A3 SLC67A1 SLC7A8 SLC9A9 SLITRK6 SLPI SMAD1 SMAD3 SMAD5 SMAD9 SMARCA1 SMARCC1 SMIM8 SMN1 SMOC2 SNAP23 SNCAIP SNF8 SNX1 SNX13 SNX16 SNX25 SOCS2 SOCS3 SOD2 SORCS2 SORD SORL1 SORT1 SOS1 SOS2 SOX2 SOX4 SP100 SP110 SPAG4 SPDYE1 SPINK5 SPMIP4 SPP1 SPTLC2 SPTLC3 SPTSSA SREBF1 SREBF2 SRPX SRSF1 SRSF11 SSBP1 SSBP2 SSPN SSR1 ST3GAL1 ST3GAL5 ST6GALNAC2 ST7L STAM2 STARD4 STARD5 STAT2 STC1 STEAP2 STK24 STK38 STN1 STRA6 STRBP STX17 STX7 SUCLG1 SUDS3 SUFU SULF1 SUPT20H SUPT7L SUSD3 SUSD6 SUZ12 SYK SYNE3 SYNGR1 SYNJ2BP SYNPO SYTL1 SYTL5 TAF1B TAF9B TANK TAP1 TAPBP TBC1D32 TBC1D4 TC2N TCEA2 TCF12 TCF4 TCN1 TDRD7 TDRKH TENM2 TENT2 TENT5C TEP1 TEX10 TFB1M TFG TFPI TGOLN2 THBS3 TIA1 TINCR TLE4 TLR3 TM4SF1 TM9SF3 TMC4 TMC6 TMCC1 TMEM165 TMEM167B TMEM17 TMEM237 TMEM245 TMEM254 TMEM50B TMEM59 TMEM8B TMPRSS11E TMPRSS15 TMTC1 TMX4 TNC TNFRSF14 TNFRSF9 TNFSF10 TNFSF13 TNIP3 TNK2 TNRC6B TOM1L2 TOX4 TP53INP1 TP63 TPD52 TPP1 TRAF5 TRAFD1 TRAK1 TRIM2 TRIM22 TRIM38 TRIM4 TRIM45 TRIM5 TRIM56 TRIM66 TRIM73 TRMT1L TRPC1 TRPV4 TSC22D3 TSKU TSPAN12 TSPAN9 TTBK2 TTC39B TTF2 TTN TUBA1A TUSC3 TUT4 TUT7 TXNIP U2SURP UBA7 UBE2H UBE2K UBE2L6 UBL3 UBR5 UGGT2 UGT1A6 ULK2 UNC5B USO1 USP3 USP30 USP32 USP40 USP45 UST VAMP4 VANGL2 VAV3 VGLL4 VLDLR VPS13A VPS13C VPS29 VPS8 VSNL1 VTCN1 WASL WDFY2 WDFY3 WDR26 WDR33 WDR35 WDR48 WDR5B WFDC2 WNT5A WNT5B WSB1 WTAP WWOX XAF1 XPR1 XRN1 YAF2 YAP1 YBEY YES1 YPEL3 YPEL5 ZBTB10 ZBTB20 ZBTB3 ZBTB44 ZC3H7B ZCCHC24 ZCCHC7 ZDHHC21 ZDHHC9 ZFAND3 ZFAND6 ZFP90 ZFR ZFYVE16 ZMYM2 ZMYM5 ZMYND8 ZNF117 ZNF148 ZNF19 ZNF207 ZNF224 ZNF232 ZNF273 ZNF280D ZNF284 ZNF302 ZNF397 ZNF432 ZNF436 ZNF449 ZNF493 ZNF496 ZNF510 ZNF516 ZNF518A ZNF608 ZNF609 ZNF621 ZNF638 ZNF652 ZNF655 ZNF711 ZNF83 ZSCAN31
Column: pone.0025438.s001.xls-Ratio_2_2370-Unnamed_2
Caption: compared the gene expression profile between control and Wnt-5b-overexpressing HSC4 cells by microarray analysis (**Data S1**)  Data of microarray analysis for comparing the gene expression profiles between empty vector transfected HSC4 cells and Wnt-5b transfected HSC4 cells.(XLS)  Click here for additional data file

Genes (421): AATF ABCF2 ABCF3 ABCG2 ABHD2 ABL2 ACOT4 ADAM8 ADISSP ADM ADRM1 ADSL AIMP2 AJUBA ALPP ALYREF ANXA3 AP1S2 AP3D1 AP5Z1 ARHGAP10 ARHGDIA ARPC4 ARPC5L ATAD3B AURKAIP1 AXL B4GALNT1 BAG1 BCCIP BCL2L1 BCL7C BCLAF1 BCS1L BDNF BOP1 BRD4 BYSL C19orf33 CACTIN CAPN15 CARD10 CARD9 CAVIN1 CAVIN3 CCDC18 CCDC85B CCN1 CCN2 CCND1 CCT6A CD276 CD44 CDC20 CDC25A CDC42EP1 CDC6 CDCA5 CDH11 CDK4 CDK6 CDV3 CENPN CHAF1A CHAMP1 CHD4 CHST11 CHST6 CITED2 CIZ1 CLDN4 CLN6 CLTB CNOT9 COL12A1 COMMD4 COPRS CPA4 CRIP1 CSRP1 CTNNAL1 CTNS CTPS1 CYP27B1 DAPK3 DCBLD2 DDAH1 DDX31 DDX39A DDX51 DDX56 DENR DESI1 DHX34 DHX37 DHX9 DKK1 DNAJC2 DOCK5 DOLK DRAP1 DSEL DUSP4 DUSP5 DUSP6 DUSP7 EBNA1BP2 EFNB2 EHD1 EIF3B EIF5A EIF6 ELF2 ELK1 EMG1 EMP3 ENC1 EPHA2 ETS1 ETV4 EXOSC3 EXOSC6 EZR F3 FANCA FEN1 FJX1 FLNA FOSL1 FOXC2 FOXD1 FSCN1 FST FZD8 GADD45A GALE GCAT GET4 GFUS GNA11 GOSR2 GPATCH4 GTPBP4 HMGA1 HNRNPUL1 HPCAL1 HRAS HS3ST1 HSF1 HSPA1A HSPA8 HSPBP1 HSPE1 HYPK ICAM2 IFRD2 IL1R2 IL6 IL6ST INF2 INPP5A IPO4 ITCH ITGB1BP1 ITGB4 ITGBL1 JPT2 JUN KCNMA1 KCTD1 KIF9 KLF6 KLHL21 KRT18 LAD1 LAMC2 LGR4 LIMS1 LMNA LOXL3 LTAP1 LUC7L LYAR LYPD1 MAGEA1 MAP3K12 MAPK1IP1L MAT2A MAZ MCM10 MCM5 MCM7 MET METTL1 MICAL2 MISP MITF MPRIP MRPL12 MRPL15 MRPL2 MRPL55 MRPS12 MRTO4 MT1E MT1G MTRF1L MYBBP1A MYBL1 MYBL2 MYEOV NETO2 NEXN NF2 NIFK NME1 NOB1 NOL6 NOLC1 NOP14 NOP16 NOP56 NOP58 NR2F2 NRG1 NT5E NTMT1 NUDC NUP214 NUP62 NUP98 ODC1 OLR1 OTUB1 PATZ1 PCBP1 PCDH1 PCDH7 PDAP1 PDCD11 PDLIM2 PDLIM7 PES1 PHB1 PHF19 PHLDA1 PI4K2A PIDD1 PIP4K2B PITHD1 PKMYT1 PLEC PLEK2 PLXNA2 POLR1A POLR1G POLR3C POLR3D POLR3G POLR3H PPAN PPIF PPM1G PPP1R15A PPP5C PPRC1 PQBP1 PRELID1 PRICKLE1 PRKAG2 PRKAR1B PRKAR2A PRMT5 PRPF4 PRPF6 PSD4 PSMC6 PSMD13 PSMD3 PSME3 PTBP1 PTGES PUF60 PUSL1 PXN PYCR3 PYGB RAB32 RAB5C RABEPK RAC3 RAD51C RAD51D RALY RANBP1 RANGAP1 RARA RASAL2 RASGRF1 RBM14 RBM17 RBM22 RBM25 RBM8A RCC1 RECQL4 REPIN1 RFFL RHOD RHOG RNF121 RNH1 ROR1 RRM2 RRP1 RRP12 RRP15 RRP36 RRP8 RRP9 RRS1 RXYLT1 SAC3D1 SACK1C SAR1A SDR16C5 SEH1L SEMA6B SERINC2 SERPINB2 SF3A2 SF3B4 SFMBT1 SFPQ SHB SLC10A3 SLC19A1 SLC20A1 SLC25A19 SLC27A4 SLC29A1 SLC30A1 SLC38A5 SLC39A14 SLC39A4 SLC43A3 SLC52A2 SLC5A6 SLCO4A1 SNRNP70 SNX8 SORBS3 SOX15 SPHK2 SPTAN1 SRGAP1 SRM SRPRA SRPRB SRRT SSNA1 SSRP1 ST6GALNAC4 ST7 STAC STAMBPL1 SURF2 SUV39H1 SYNCRIP SYT12 TAX1BP3 TEAD4 TFRC TGFB2 TGFBRAP1 THAP4 THBS1 THOP1 TIMM10 TLE1 TMEM97 TNFRSF10A TNFRSF12A TOE1 TONSL TOR3A TPD52L2 TRAF2 TRAF4 TRIB1 TRMT6 TRMT61A TUBB3 TUBB6 TUBG1 TYMS UBAP2L UBE2S UBIAD1 UBQLN1 UBTF UNC93B1 UPP1 USP36 USP49 UTP6 VAV2 WDR4 WDR77 WWC1 XRCC3 ZC3H3 ZMYND19 ZNF326 ZNF511 ZNF576 ZNF593 ZNF622 ZNF629 ZNHIT2 ZSWIM1
Column: pone.0025438.s001.xls-Ratio_0_5_645-Unnamed_2

Paper: PMC3187776
